Paper: PMC3619940
Source: Rummagene, which extracts columns of genes from supplementary tables. Genes are given as human symbols even where the study used another organism, and not in the table's order.

Column: msb20135-s6.xlsx-Dataset2b-Genes_in_iAdipocytes1809
Caption: Supplementary Dataset 2bSubcellular localization of the proteins and their confidence scores in the genome-scale metabolic model for adipocytes, iAdipocytes1809 based on the Human Protein Atlas (HPA) and Uniprot data. Confidence score 2 for HPA, 1 for Uniprot and 3 for both HPA and Uniprot were assigned for each protein
Genes (1774): ST6GALNAC1 POLA2 NTAQ1 CA9 ENTPD4 GALM SLC6A18 MRI1 PIGS CRLS1 DLAT DGAT1 METTL21A SLC46A1 LCMT2 SMPD2 H6PD ACADL TAT SUCLG1 GCAT MDH1B TPP1 NAT10 AGPAT3 STARD4 PI4K2B ZDHHC15 PRKACA UGDH HIRIP3 KL PDE4A PLA2G15 MVK CA13 MPST NADK GALC DMAC2L CERS5 SOD1 HTATIP2 ADCY10 ACSL1 PTDSS1 GAL3ST1 COX7B GNPNAT1 UQCRC1 TKTL2 ENO3 ACSS1 SLC29A2 IP6K2 PAFAH1B1 LYPLA1 STARD3 GMPS SCARF2 SLC35B2 FARS2 NT5C3A ECI1 DNM2 TYR GCNT1 SLC39A1 RET CHST7 PGAM4 LARS2 COPB1 NT5C2 TNNI3K CYP27B1 GSTM5 EYA2 AMACR ABAT TPI1 ST8SIA5 PNPLA8 COPE PGM2 ATP6V1A GPD1L SPCS2 PTPMT1 EXTL3 MAP2K7 NEU2 GUCY1A2 PTGES2 ALOXE3 TYW3 COX4I1 CD38 VCPKMT MAN1C1 GLTP GNPDA2 POLR2H LDHB AGL ALDH1L1 SLC16A4 AKR1A1 PLOD2 ALDH1L2 AMDHD1 NCOA2 GALNT7 HSD17B7 NDUFB9 MTM1 ADSS1 ARG2 CLK2 ATP5MC1 GYS1 HDAC3 PLA2G4F MGAT4A CYP2A13 AACS ATP6V1E1 TH GALNT16 RHBG PIGZ SCLY SLC24A3 GCLC TPST2 SLC20A2 B4GALNT1 POLE4 ABL1 GGH GLO1 SCCPDH GCDH GLYCTK NUP133 AQP10 PTPN6 SUCLG2 AK2 SLC32A1 PDE4C PYCR1 PLCH2 ELOVL5 INSRR GAL3ST3 CLK4 SLC9A3 NDUFA12 AQP1 HMGCS1 ATP5F1C HAAO GCNT3 FAAH UXS1 NDUFV2 PDSS1 PNPLA3 ATP5PB GSTO2 SUOX CHKA PPIP5K1 GPI PNPLA2 NADK2 IARS2 SLC2A8 CMPK2 SLC22A1 ZDHHC24 LPCAT4 PPP1CC NUP62 HAL FBP2 SETD2 KRTAP11-1 ETFB IL4I1 DHDDS CDC25C IMPDH2 LMTK2 TNRC6B GYG2 MST1R P4HA3 P4HB BCDIN3D B4GALT7 SLC36A1 PTPN14 PDE7B PLPP1 ABCA1 GNE PGM1 SLC1A4 HEXA UMPS DPYSL3 NUDT14 MGAT4C CBS PFKL ST3GAL2 SLC35A1 ADH1C ABCC1 TPH2 SLC6A20 KMT2A CDO1 COQ3 HSPG2 KDR KANK1 FUT7 RBP2 ALOX5 COX15 GNPDA1 GLB1 ABTB2 BCKDHA HACD4 CAD ME1 COX6A1 FASN RAD9A NME1-NME2 COPB2 SLC2A11 BST1 ALG8 SPAST GNMT BCAT2 ITPK1 ZDHHC5 KYAT3 TALDO1 GLUD2 HARS1 MTHFD2 FADS3 PISD ATP2A2 HMGCR PEMT HS3ST3A1 MVD CLK3 IVD GBE1 PFAS GOT1L1 ATP6V1H NME1 ADCY4 SLC9A9 SLC25A5 CAT SLC4A2 ABCG8 CTH ERBB4 AQP2 PIK3C2A DARS1 NQO1 ALDOB B4GALT5 RPN2 SLC16A7 CYP11A1 NT5C1B NAE1 GPX5 ACAD9 EBP FLT3 SLC17A5 SLC1A5 ATP4B PIGB STS ATP5MC2 PTPN23 PIGF VNN1 CA5A RRP8 AARS1 PGD SLC17A6 CS POLR3K SLC5A1 ABHD6 ACAA1 PYGB TYMP SLC22A7 NCOR1 SETD1A EXTL1 SLC25A28 B3GALT5 SH3GLB1 ATP2A3 ACLY CYC1 COPG1 NSF PPOX SLC20A1 B3GNT6 GSTA3 ATP5PD RPE65 PLD1 TBXAS1 AP1G1 PTGES3 ACACB TXNRD1 SLC6A5 P4HA1 TUT7 GSTA5 NT5DC3 MCCC1 P4HA2 HS3ST4 FAR1 CIDEA SLC35D1 FOLR3 NDUFA2 RAD1 ACMSD UCK2 DNM1L SLC35A2 ATP6V1G2 NSDHL UQCRB PTPN18 SLC7A7 PDE6H DPYSL2 TST GPX4 CYBRD1 GK2 SLC2A6 CTSD SLC38A4 HADHB NDUFS3 GUCY1A1 POLM MECR RBP4 SOD3 SLC6A7 SLC9A7 ABO PYGM PCCA ATP6V0E1 DLD EXT1 ACADS GLYAT PAPSS2 SLC6A13 IMPA2 NME3 B3GALT4 CYB5R4 GSTA1 TNK1 ACOT8 NDUFC2 UQCRQ ABL2 ADCY3 EXTL2 COX4I2 ACOT2 GAMT TGS1 QDPR ADCY9 PLCH1 PLCD1 OPLAH TRNT1 SAT1 LTA4H CDC14A FUCA1 SLC12A2 AGK CTSV EPHA4 UQCRH SQLE CROT BBOX1 ARCN1 QARS1 ABCC2 TRIB3 DERA GUCY2F CHPF2 LPCAT2 PLPBP SLC6A15 SEC11A PRPS2 ELOVL2 CFTR NMNAT3 ALAS2 CD36 NTPCR PRKAG2 ATP1B4 MTMR7 ATP2B1 DGKD IP6K1 ALG14 ADI1 ATPAF1 HSD3B2 AASS ACSL3 ADO YARS1 CYP4F2 CKB CBR1 PTPRK PTPRD PHOSPHO1 CMPK1 CPOX MPI AK9 PIGV SLC6A3 ETFDH COX7C SLC25A1 SLC5A3 CH25H ALDH5A1 GANAB DEGS1 EPHB6 UEVLD B3GLCT ACO1 DUSP8 ALDH1B1 MAP2K2 IGF1R MLYCD MAP2K1 SLC9A5 DIO2 SLC38A1 DNM1 PMM1 ENO2 RPL14 NDUFB7 ETFA ADH6 UROS NDUFB3 PNLIPRP3 COX10 SLC27A3 PIKFYVE UQCR11 AOC1 KMT5C ARSL TM7SF2 INPP5A POLG NDUFS2 LPCAT1 GSTM4 FES TRDMT1 AKR1C2 KYAT1 NT5C3B RYK B3GAT3 CERS4 FIG4 RRM2B COX7A1 CYP4F11 PTPRN2 CKMT2 DUSP22 KHK CDS1 SLCO4A1 SHMT1 DUSP3 MACROD1 SARDH SLC39A4 SLC25A11 RDH10 ITPKB MTPAP GSTA4 AHCYL1 PLPP2 COLGALT2 ACO2 CPT2 EHHADH NME2 FAR2 UQCRC2 CUBN MGST1 LDHAL6B PMM2 STT3B FOLR1 CTBP1 HDC DHCR24 SLC1A7 B3GNT5 PRODH2 PANK4 DDR1 C1GALT1 ABCC4 EEF1AKMT1 PRDX1 DBT CA14 ATP1A2 AKR7A2 MGAT3 GALNT3 HK1 PDE1B HIBCH ZDHHC17 TXNRD2 GAPDHS PLAAT2 NPR2 PTPRE LAP3 ACSS3 FDXR GCNT4 MMAB PRMT1 PIP4P2 AMD1 GPAA1 KPNA6 TARS2 TKFC TXN SYCE2 AK3 DHODH HEMK2 GPX2 PDE3A HPSE TAFAZZIN GAL3ST4 B3GNT4 TDO2 POLR1A PCYT1B GPX3 DHRS9 SUV39H2 ST6GAL1 CHKB RARS2 SLC2A4 FLAD1 MAOA EPHA7 PGK1 PRKACG SLC24A1 NDUFA13 ARSB MEPCE ALDH9A1 NDUFA6 POLE3 NUP107 CSKMT DDO LGALS13 SLC30A7 UGT1A10 PRMT3 PPA2 EPHB4 ZDHHC11 PI4KB SPR ELOVL3 POLR3B SLCO3A1 MTMR1 PPARA HEXB MGST3 UCP1 EXT2 ZDHHC6 COQ7 CERT1 NPR1 ALDH1A2 HADHA RECQL AFMID CRCP G6PD FXN NDUFAB1 SLC16A6 TYK2 AGPAT2 SPRYD3 ALG2 GYG1 ACSF3 PDXK CHST3 FAH AMT PTK6 POLR2C GMPPB ADH1A PIK3CA TMLHE DHPS QTGAL PGAM1 EGFR ENGASE ABHD5 PDE8A CYP4F12 DARS2 CERS1 PDE6B NDUFA5 NANP KMO NANS UAP1L1 HMGCS2 SLC9A4 NARS2 SLC25A22 B4GALT6 SLC29A1 ALOX12 CHURC1-FNTB PFKFB1 POLR2I OCRL ADCY1 SLC44A2 NDUFB11 GBGT1 SLC26A9 FLT1 NDUFA8 ATP6V0A2 ALG12 PDE1C ACSL5 GOT2 DAD1 HNMT POMGNT1 ECH1 AQP5 PTPN1 ACP2 DDOST RDH13 PCTP CYB5R1 SLC2A1 MTFMT DCTD WARS1 NAGLU CSGALNACT1 ATP5F1B GPT2 LENEP UGT1A6 GUCY1B1 MTAP CYP4A11 PIGT MTHFR PTGR1 PTS ALDH3A2 PDE10A GSTM2 TK2 CYB5R3 IDH2 EPHA3 SIN3A SHMT2 TIGAR GALNT1 NDUFB8 INMT PSPH SLC13A1 DAGLA SLC26A7 ATP6V1E2 ACSL6 UGT1A8 GLRX STARD5 HKDC1 EMG1 SLC39A3 TPST1 TUFM CYP3A43 G6PC1 AHCY SLC6A2 XDH AKR1C3 ADCY7 SLC37A1 SIRT2 CHST8 PDE6G ACOT9 PAFAH1B2 AMPD2 PON1 SLC4A8 SRD5A3 RHAG CYP27A1 PIP4K2A MED1 HACL2 PRKACB AUH STYXL2 PIK3R3 CA12 GGT5 PDHA1 ME2 NT5M ATP5MG SLC39A7 GFM1 RARS1 CYB5D1 PRKAB2 ACADSB AANAT SLC7A2 GSTM1 EEF1AKMT3 DPYD NMNAT2 OXCT1 RORA DUSP28 SETD6 ATP8B2 ELOVL4 ALG10B SLC7A6 JAK3 GLOD4 AK4 KIAA0319 LHPP CA5B HGD FABP12 PORCN POLQ ANAPC11 HSD17B11 SLC28A3 SLC17A7 LDHA SLC26A2 COLGALT1 DPYS ALG3 TREX1 SC5D ATIC MIOX ENPP2 AGPS RFK CYP3A7 ATP6V1F CREBBP SPHK1 FDFT1 PNP GLUD1 SLC25A16 ME3 ACAT2 SLC2A9 HACD1 NAMPT MCEE TKT VPS29 PECR CYP51A1 SLC25A27 AKR1B1 LTC4S COQ6 CPS1 TENT4A SDHD AOX1 GPD2 KYNU ATP5MGL MOGAT3 GUK1 ATP6V0E2 KATNA1 PIGN ARSA ALG9 OXCT2 ICMT GPLD1 SLC16A1 GMDS NDUFB4 HOGA1 CTSB PCYOX1 ALK DUSP4 EEF1A1 SLC6A8 SGSH PTGR3 PANK1 ECHS1 ATP6V1G1 AHCYL2 NADSYN1 PLD2 PDE6D FTH1 ACP7 DPEP2 ALDH1A3 AK1 FGFR4 GPAT3 DUSP18 PDE11A PLA2G4C FMO4 BLK LPIN2 CPT1B BDH1 HSD17B8 RRM2 C1GALT1C1 GUSB PSAT1 GSTA2 ATP5MF SLC1A1 PCYT2 CHST14 ADH7 NDUFB1 HS3ST3B1 NMNAT1 PTPN12 MCCC2 IPMK DUSP23 COX6A2 VAPB CA7 ESCO1 LPIN1 PIK3R1 ITPA PMVK SULT1A1 PAPOLA MDH2 GART HK3 TIAM2 PRPS1 MCAT FNTA RPIA ESD ADSS2 BMX CBX1 EPRS1 MACROD2 CYP1B1 PGAM2 NDUFA1 IDS NSD3 NAA10 PFKFB3 MAT2B SLC28A1 ALDOC GLS2 ALDH2 MMUT SLC3A1 SLC25A18 DHFR UQCR10 UROC1 SLC12A3 KATNAL1 PKM COX5A IDO2 MAN1A1 ACADVL PRODH HAGH PHGDH SIRT1 SLC25A20 GLUL PYURF CSF1R PRDX3 G6PC2 CYP21A2 PCK1 SDSL SDHB UCP3 SLC13A2 ERBB3 PRDX2 GSR NUP50 SSR4 CHST10 GCK NDUFS6 GPT PTPRR AOC3 MTR DHRS3 PDE4D GPCPD1 TMT1A FARSA PTGDS NDUFC1 DDC ALDH7A1 SLC5A5 SLC5A6 NCOA6 ST3GAL6 IDH3B APOA1 DIO1 SLC19A2 LCAT RRM1 APIP PIPOX EPHX1 PON2 COX17 SLC1A6 PTPRU HEPH ALDH3B1 FLT4 MARS1 GFM2 CMAS NCOR2 DHRS4 LCLAT1 SLC9A1 AICDA CEL GLT8D2 PADI2 CSAD SLC35D2 GFPT1 AQP4 NDUFB6 PTP4A2 GSS DYRK3 SOAT1 NUP43 AK5 ART5 SCARB1 GCLM PLIN2 HYAL4 PDK4 ACY1 HACD2 CTSC DECR2 PPCS SLC22A2 ODC1 BDH2 ACSL4 PGLS ATP2B4 SLC16A2 GPAT4 SLC25A4 ENTPD8 MTHFD1 BUD23 SCD5 PDHB HSD17B10 RPP14 DBI GSTK1 SLC36A4 SLC25A19 CHAT HYKK PTDSS2 ACAA2 LPL SLC29A3 ALKBH8 ACP1 CPNE7 CYP4A22 SETDB2 SLC40A1 GAPDH B4GAT1 PDE2A SEPHS1 MGAT2 GGCT POLR1D HSD11B1 CTPS1 FPGT CA3 HSD17B4 POLG2 ITPKC CA2 MAN2B1 PGK2 STARD6 EYA1 PRPS1L1 SDR9C7 NDUFA11 PNPO RDH12 L2HGDH IDH1 HADH ATP6V0D1 LSS PRMT7 FDPS DUSP10 MSMO1 UCP2 EIF4A2 AKR1C1 PTPN3 BPGM MAT2A ADPGK COX7A2 SLC16A8 POLD3 ATP5PF AQP7 SLC12A5 RPE PLA2G5 GPX1 CHST12 HMGCLL1 ACSF2 ACSM5 HPD ALG5 PANK3 PPA1 SLC22A5 TYRO3 FTCD APRT EPHA1 INPP5B ABCG5 XYLB DEGS2 MAN1B1 PRMT8 HEMK1 NIT2 SLC25A6 SLC16A3 SULT1A2 VAPA NUDT12 PTK2 MYBBP1A ENO1 CYP24A1 ATPAF2 RFC5 ADHFE1 ABCD1 ALDH6A1 SLC39A6 SLC35B4 EEF2 PLCE1 PIGL UGGT1 NDUFS8 LIPE SLC38A3 DGUOK SLC16A5 CLCF1 CHST9 PHYH SPCS3 POLE2 INPP5K XYLT1 FABP3 ALG1 NUP153 SLC5A11 ZDHHC7 ALDH18A1 ACAD8 LPGAT1 DDA1 BCAT1 PDHX NNMT POLR3E PNPLA4 FUT8 APOA2 SSH2 GALT PC ZDHHC20 SYNJ2 NNT PARS2 PTPN5 NPEPPS DUOX2 RENBP SLC8A3 HSD3B1 NPC1L1 MTHFD1L ADA ACOX1 ASL YES1 HK2 PGAP1 PXDNL PYCR2 BHMT2 SLC25A29 ATP2B3 BCAP31 RXRA GLT6D1 GYS2 HAS1 INPP1 ACOT1 DHTKD1 ENTPD6 CDS2 PDHA2 ACOT12 SCP2 FUT9 PFKM SLC16A10 FH NARS1 POLR2F PLIN4 COASY CHPT1 NME7 PCCB HSD17B12 TPK1 GUCY2D PIGK DCXR DGAT2 NDST1 TYMS SLC25A26 ASMT PDE3B MTMR12 PIK3R5 PRMT5 ATP6AP1 SGMS2 TBL1X COMT FADS2 DECR1 NDUFA9 SRR NME4 IMPA1 HPGD OTC PPCDC CRAT ASAH1 NAGK EEF1AKMT2 SLC7A5 PIGG PCBD1 PIGQ ENOPH1 MGAT5 PLA2G4A COX6C MAP2K6 PDE6A HACD3 SLCO2B1 BLVRA AQP8 SULT2B1 NUP188 NTRK2 NCOA3 MDH1 DPM3 ASS1 ATP8B1 SUCLA2 FADS1 METTL14 PEAK1 NDUFB2 MGLL ADCY8 HMOX1 UGT8 SLC25A10 PPT1 ZDHHC4 HSD17B2 SCD POLR2D CYP2D6 PLTP ENTPD3 NDUFB5 TRPM2 PLA2G4E HMGCL MGAT1 MOGS SPTLC2 SARS1 ADH1B PDE9A PMPCA PKLR CCN2 CBR4 SLC6A9 GAA GALE ALOX15B COPA AGPAT5 SLC38A2 PDE8B SLC7A3 PHOSPHO2 SDS AGPAT4 LIPA PAICS PRPF31 DOLPP1 COQ2 NDUFS1 NSUN5 ADSL CERS2 ATP2C1 PLA2G3 CFAP410 PFKP GLS NUDT5 ADCY5 PIGX FTSJ1 GALNT18 INPP5J MOCS1 HMBS SMOX COX5B SREBF1 COQ5 PTPN11 PLCB2 PFKFB4 CYP11B1 GLDC CPT1C JAK2 ALAD IDH3G BMP1 UST GLRX2 TKTL1 SLCO2A1 NEU1 DGKG NOS2 HS2ST1 COX6B2 ATP2B2 PDE7A AK7 NAGS OXSM ELOVL6 IK ST8SIA1 PTGS1 GCSH PYCR3 IDI1 PTGS2 B3GALNT1 SLC9A2 TBL1XR1 PNPLA6 KARS1 MMAA SPTLC1 GARS1 NDUFV3 RGL1 SLC2A10 SLC25A2 EPHX2 IREB2 NUP88 CTSA PTPN22 SLC2A2 SLC25A12 ALDH3B2 SLC44A1 PHPT1 NUDT9 NAPRT FRK CYP2R1 RDH5 CHDH ACADM PCYT1A FER UCK1 ENPP1 SLC1A3 ATP5F1A FRMPD2 DUSP1 GSTP1 PTPN21 SRM DYRK1A HSD17B6 CERS3 SLC44A4 DAGLB COXFA4 FGR PLIN1 LDHC CYP3A4 EPHB3 PIGM NAAA ATP5F1E GCH1 B3GALT1 DHCR7 ACHE IDUA CTPS2 HIF1A LRAT ATP1B3 MAN2A2 CEPT1 SLC2A7 GM2A GPX8 MAP2K5 SLC25A15 SULT1E1 HGSNAT AADAT PRDX6 SMPD1 CYP3A5 CP SULT1B1 PLCD4 EPHA2 PLCB3 ST3GAL1 TMEM54 CHST2 PANK2 LIAS CES1 NDUFB10 PDE5A NDUFS7 PLCL1 THTPA GSTZ1 PI4KA PDE6C NDUFS4 UPP1 NAA60 GANC OAT SDHA DNMT3B CYP17A1 AMPD3 FARSB CBR3 B3GALT6 SFXN3 DUSP15 PLB1 BCKDHB ATP5F1D SLC26A6 ST3GAL3 ADPRH CA4 PIGA CARM1 POFUT4 WARS2 SLC43A1 HS6ST2 AGPAT1 KMT2C CRYZ CDIPT COX8C SLC7A1 SLC39A14 HDLBP PIP5K1B SLC44A3 YKT6 SLC25A13 HIBADH TK1 CLYBL MET CHST13 TPO HAS2 ACSS2 SMYD3 ADK OGDH BABAM2 HS3ST5 GBA1 SLC17A3 ADH5 PIK3CG COX7B2 GPAM PAH CARNS1 FABP5 PGS1 G6PC3 NDUFV1 PNCK MAT1A TARS1 EPHB2 GSTM3 PDE4B MANBA LIPT1 ST3GAL5 PLPP3 CDA ST6GALNAC3 PLIN3 SLC2A12 RPUSD4 B4GALNT3 VARS1 ALAS1 DTYMK PIK3R4 FOSL1 CARS1 ALDH1A1 PPAT SPTLC3 NDUFA3 GNPAT FAM20B LDHD ECI2 HPS3 ACER1 IDI2 PDPR ADCY2 CYP7B1 ALG6 ALPI SLC28A2 SLC1A2 GGT6 NT5C SLC25A3 LDHAL6A SLC17A1 RHCG ECHDC2 SLC3A2 ROR1 METTL6 AOC2 HS6ST3 GALK1 DPM1 PGM2L1 ASNS CHST11 SLC22A3 FECH GOT1 CERS6 FPGS METTL21C NAGA FUT2 EPHA6 CYB5R2 DNAJC6 HYI FUCA2 B4GALT1 AGA EPHB1 SLC7A8 FABP4 SLC2A3 ALDOA ACAT1 NDUFS5 CYP26B1 TTK LIPT2 EPM2A DOLK NUDT4 PPP1CB GK GSTO1 DPAGT1 ALDH4A1 COX8A UQCRFS1 GNS PADI1 A4GALT GUCY2C BPNT1 HS3ST6 FBP1 CA1 SIRT6 PFKFB2 TARS3 DUT SOAT2 CSGALNACT2 BLVRB HMOX2 SYK TFB1M IARS1 ATP5ME ALG11 ENTPD1 TECR SLC27A6 SETD7 IDH3A MTREX UGCG PGM3 BPNT2 PNPLA7 NME6 ADCY6 NPAS2 PNPT1 SACM1L SDHC PCK2 POLR2L ART1 POLRMT DLST SLC25A21 AQP6 SLC2A14 ACAD11 COX6B1 PTEN CPT1A GCNT2 PEX11A UROD PNMT CANT1 SLC37A4 NDUFA10 KDSR GLCE RPL36A AKR1D1 IMPDH1 GFUS AARS2 AQP3 GRHL1 ISYNA1 UGP2 PDE1A RPN1 IPPK SLC35C1 GRHPR SLC27A1 GPD1 PLAAT3 ACYP2 SLC18A2 PYGL CNDP1 ELOVL1 DGKH ATP1A1 MAOB DNMT3A POLR3A ATP5PO PIGH A4GNT
